Paper: PMC10094530
Source: Rummagene, which extracts columns of genes from supplementary tables. Genes are given as human symbols even where the study used another organism, and not in the table's order.

Column: ijms-24-06085.nxml--Transporter
Genes (11): SLC2A1, SLC2A7, SLC2A2, SLC2A3, SLC2A12, SLC2A13, SLC2A6, SLC2A5, SLC2A14, SLC2A4, SLC2A11
